Gene lists read by software from the paper's tables and supplementary files (Rummagene). Names were converted to human gene symbols, whatever the organism studied; row order is not kept.

Genes (11): DNAJA1, DNAJB1, DNAJB6, DNAJB8, HSP90AA1, HSPA1A, HSPB1, HSPB8, PTGES3, ST13, STIP1
Column: 18_2010_Article_430.nxml--Gene_name
Caption: even inhibitory (Fig. 7). PTGES3 (p23) inhibited the GRE response in HEK-cDNA5 cells (Table **4**)  Relative effect of exogenous expression of (co-)chaperones on glucocorticoid signaling in HEK-cDNA5 cells10(Co-)chaperones/controlHSPB1HSPB8HSP90AA1PTGES3STIP1ST13DNAJA1DNAJB1DNAJB6DNAJB8HSPA1A

Paper: PMC2981734
